Source: Rummagene, which extracts columns of genes from supplementary tables. Genes are given as human symbols even where the study used another organism, and not in the table's order.

Genes (7): ATM, BARD1, BRIP1, CHEK2, MRE11, MUTYH, NBN
Column: Data_Sheet_1.docx-0-Gene
Caption: the manufacturer's protocol. The gene panel used in this study consisted of 14 genes (**Supplementary Table 1**)  Click here for additional data file

Genes (7): CDH1, PALB2, PTEN, RAD50, RAD51C, STK11, TP53
Column: Data_Sheet_1.docx-0-Gene_1
Caption: the manufacturer's protocol. The gene panel used in this study consisted of 14 genes (**Supplementary Table 1**)  Click here for additional data file

Genes (8): ATM, BRIP1, CHEK2, MRE11, MUTYH, PALB2, RAD50, RAD51C
Column: fonc-10-571330.nxml--Unnamed_0
Caption: was performed for seven VUS, and both analyses—co-segregation and LOH—were performed for four variants (**Table 3**)  Segregation and LOH analysisGENERAD51CATMCHEK2BRIP1MRE11ARAD50PALB2

Genes (7): ATM, BRIP1, CHEK2, MRE11, PALB2, RAD50, RAD51C
Column: fonc-10-571330.nxml--Unnamed_1
Caption: was performed for seven VUS, and both analyses—co-segregation and LOH—were performed for four variants (**Table 3**)  Segregation and LOH analysisGENERAD51CATMCHEK2BRIP1MRE11ARAD50PALB2

Paper: PMC7566163
